Paper: PMC6559298
Source: Rummagene, which extracts columns of genes from supplementary tables. Genes are given as human symbols even where the study used another organism, and not in the table's order.

Column: ijmm-44-01-0157.nxml--Primer
Caption: are presented in Table I, and the primers for mouse RT-qPCR are presented in **Table II**  Primers used for mouse reverse transcription-quantitative polymerase chain reaction in the present studySIRT1RSIRT2SIRT3SIRT4SIRT5SIRT6SIRT7β-actin
Genes (7): SIRT1, SIRT2, SIRT3, SIRT4, SIRT5, SIRT6, SIRT7
